Gene lists read by software from the paper's tables and supplementary files (Rummagene). Names were converted to human gene symbols, whatever the organism studied; row order is not kept.

Genes (13): CD8B PDCD1 CXCR5 CD79B CXCL13 CD19 MS4A1 CR2 CD52 CD22 FCER2 PTGDS CD3E
Column: supplementary_materials_final_bbae630.pdf-11-CD3D

Paper: PMC11645551
